Paper: PMC12272336
Gene lists read by software from the paper's tables and supplementary files (Rummagene). Names were converted to human gene symbols, whatever the organism studied; row order is not kept.

Column: v1.xml-Table_1-Disease
Genes (18): GRN DGKQ TSFM TOM1L2 SHMT1 FAM120B SEC23IP MAP1S SLC20A2 LMAN2 SCFD1 MAPK3 PSMB3 RET MTR SARM1 ICA1L GPNMB
